Paper: PMC4579382
Source: Rummagene, which extracts columns of genes from supplementary tables. Genes are given as human symbols even where the study used another organism, and not in the table's order.

Column: 40575_2014_11_MOESM3_ESM.docx-0-Gene; 40575_2014_Article_11.nxml--Canine_gene; 40575_2014_11_MOESM2_ESM.xlsx-DEF-CANINE_GENE
Caption: genes annotated in CanFam 2.0 were chosen to perform the enrichment (see Additional file **3**)  Additional file 3: Coordinates of exonic regions of 10 canine TLR genes as annotated in CanFam 3.1. (DOCX 39 KB)
Genes (10): TLR1 TLR10 TLR2 TLR3 TLR4 TLR5 TLR6 TLR7 TLR8 TLR9
